Paper: PMC10963550
Gene lists read by software from the paper's tables and supplementary files (Rummagene). Names were converted to human gene symbols, whatever the organism studied; row order is not kept.

Column: Table1.xlsx-Supplementary_Table_S1-Unnamed_1
Genes (24): CXCL13 FOXP3 IL1B MS4A1 MX1 APOE CD40LG SELENOP CD3E CXCL10 DCN GNLY GZMK CCL5 LILRA4 CD1C HMGB2 CD8A CLEC9A XCL1 FGFBP2 C1QB LAMP3 IL7R

Column: Table1.xlsx-Supplementary_Table_S1-Unnamed_2
Genes (24): ZFP36L2 XCL1 APOD STMN1 C1QA OASL XCL2 IL7R DNASE1L3 LYZ CLEC10A IL32 SPP1 F13A1 KLRF1 CCL8 CD8A CCL5 CD79A PLAC8 CD52 IGFL2 CCR7 CCL19

Column: Table1.xlsx-Supplementary_Table_S1-Unnamed_3
Genes (23): IL7R DAB2 PLD4 CCL17 RSAD2 CD1E CD200 CCR7 ZFP36L2 CXCL8 BATF FCN1 NKG7 WDFY4 MYOM2 CCL4 CXCL9 COL1A1 GIMAP7 TYMS CD37 CD3D C1QC

Column: Table1.xlsx-Supplementary_Table_S1-Unnamed_4
Genes (26): CCL2 APOC1 TSC22D3 MKI67 S1PR5 TNFRSF1B CXCL13 KLRC1 IL32 AIF1 IFNG SELL NKG7 CD8A LUM IDO1 ANXA1 MS4A7 LYZ CSF2RA FCER1A G0S2 KLRB1 IFIT1 IL21 TCL1A

Column: Table1.xlsx-Supplementary_Table_S1-Unnamed_5
Genes (25): GZMA TYROBP BANK1 HERC5 COL1A2 IDO1 CD68 RNASE1 CX3CR1 IL2RA CD40LG PLAUR CXCR4 CD69 XCL2 MNDA RHEX CD7 MS4A6A CD2 CST7 RAB7B TUBA1B GIMAP4 CCL4L2

Column: Table1.xlsx-Supplementary_Table_S1-Unnamed_6
Genes (26): KLRD1 TYROBP CD8B CCL5 CXCR4 CD79B SARAF SPOCK2 COL3A1 SCT LST1 FTL FXYD5 PRF1 CD69 COXFA4L3 HMGN2 CD68 S100B RNASE1 ISG20 LYZ GZMA PDCD1 HOPX CCL22

Column: Table1.xlsx-Supplementary_Table_S1-Unnamed_7
Genes (26): DUSP4 APOE CPVL VPREB3 CALHM6 CCL4L2 LTB TCF7 GZMB CD27 IGSF6 ZNF683 ISG15 RRM2 EBI3 ACTA2 CD40LG FCER1G AIF1 CCL5 CTSW BTG1 STAB1 CD68 NCOR2 IL3RA

Column: Table1.xlsx-Supplementary_Table_S1-Unnamed_8
Genes (24): APOBEC3A IRF8 SPI1 HLA-DRA AIF1 CXCL13 CCR7 CTSW CXCL2 CTSB NR3C1 MS4A6A JUNB IFITM1 CCL5 TSC22D3 GZMH PASK PLTP CD8B SMPD3 CXCR4 GZMB SFRP2

Column: Table1.xlsx-Supplementary_Table_S1-Unnamed_9
Genes (27): IFNG FCER1G HLA-DQB2 TAGLN CD14 GZMB C1orf54 MX2 MS4A6A SARAF LST1 HBEGF SPI1 GZMH LRRC26 CD3E CCL4 RASSF4 HLA-DQB1 DUSP2 PIM2 CD8A TNFAIP3 SH2D1A TUBB MATK KLRB1

Column: Table1.xlsx-Supplementary_Table_S1-Unnamed_10
Genes (24): CYBB FSCN1 ITM2A CD74 SPARC NKG7 CD7 CD69 EREG IL2RB LCK GZMH PTCRA PLAC8 C1orf162 SPP1 CCL4 BTG1 UBE2C IFIT3 KLRC1 CD40LG DUSP4 SPI1

Column: Table1.xlsx-Supplementary_Table_S1-Unnamed_11
Genes (19): NKG7 MAP1A CD7 LYZ RPL32 IGFBP7 KLRB1 FXYD5 ZFP36L2 CXCL8 CTSW PTTG1 SERPINA1 FGL2 CD83 CST7 HOPX CMPK2 MATK

Column: Table1.xlsx-Supplementary_Table_S1-Unnamed_12
Genes (20): C1orf162 KLRC1 NUSAP1 GZMA BIRC3 TNFRSF18 CD68 BTG1 SLC2A3 CXCL13 BCL2A1 LCK HLA-DQA1 IFI6 STAB1 GZMM IRF8 HOPX RGCC CALD1

Column: Table1.xlsx-Supplementary_Table_S1-Unnamed_13
Genes (20): CENPF CTSW LY6E LAG3 ADAM28 IL1B MS4A6A CST7 PIK3IP1 HBEGF MGLL IRF4 LOC102723407 ANXA1 NAAA CD69 CCL5 TIMP1 ZNF683 RNASE1

Column: Table1.xlsx-Supplementary_Table_S1-Unnamed_14
Genes (16): CD69 GZMB GZMA LYZ APOC1 CST3 HLA-DQA1 IL2RG CST7 F13A1 CTSW HLA-DQB1 H2AZ1 FXYD5 KIF2A MYL9

Column: Table1.xlsx-Supplementary_Table_S1-Unnamed_15
Genes (12): HLA-DPB1 ZNF683 PRF1 APOC1 BGN CST3 GZMK GZMA VCAN TOP2A CLIC3 CTSW

Column: Table1.xlsx-Supplementary_Table_S3-Unnamed_2
Genes (6): CXCL10 CD8A MX1 CLEC9A GNLY APOE

Column: Table1.xlsx-Supplementary_Table_S3-Unnamed_3
Genes (6): CCL8 CCL5 XCL1 OASL SPP1 DNASE1L3

Column: Table1.xlsx-Supplementary_Table_S3-Unnamed_4
Genes (6): CXCL9 WDFY4 RSAD2 NKG7 CCL4 CXCL8

Column: Table1.xlsx-Supplementary_Table_S3-Unnamed_5
Genes (6): IFIT1 CXCL13 IDO1 APOC1 CCL2 IFNG

Column: Table1.xlsx-Supplementary_Table_S3-Unnamed_6
Genes (6): CCL4L2 RNASE1 HERC5 RAB7B XCL2 CD68

Column: Table1.xlsx-Supplementary_Table_S3-Unnamed_7
Genes (7): GZMA LYZ S100B ISG20 COXFA4L3 CD69 KLRD1

Column: Table1.xlsx-Supplementary_Table_S3-Unnamed_8
Genes (6): CPVL CALHM6 GZMB ISG15 CD68 ZNF683

Column: Table1.xlsx-Supplementary_Table_S3-Unnamed_9
Genes (7): CTSW CTSB CCL5 IRF8 CD8B APOBEC3A IFITM1

Column: Table1.xlsx-Supplementary_Table_S3-Unnamed_10
Genes (7): C1orf54 CCL4 CD14 GZMH MS4A6A MX2 GZMB

Column: Table1.xlsx-Supplementary_Table_S3-Unnamed_11
Genes (5): IFIT3 KLRC1 CCL4 NKG7 SPI1

Column: Table1.xlsx-Supplementary_Table_S3-Unnamed_12
Genes (5): FGL2 CMPK2 CD7 CTSW HOPX

Column: Table1.xlsx-Supplementary_Table_S3-Unnamed_14
Genes (5): LAG3 CCL5 NAAA CST7 LY6E
